Paper: PMC509418
Gene lists read by software from the paper's tables and supplementary files (Rummagene). Names were converted to human gene symbols, whatever the organism studied; row order is not kept.

Column: 1471-2164-5-54.nxml--Symbold
Caption: (Hsa) 17q has been identified in several non-mammalian taxa including reptiles (38) and fishes (3**9**)  Presumptive human chromosome 17 loci that were mapped in AmbystomaPFN1CGI-125RPL19KRT10KRT17SUI1HSPC009FLJ13855NME1FLJ20345H3F3BSFRS2ACTG1
Genes (11): ACTG1, RPL19, SRSF2, COA3, KRT10, EIF1, H3-3B, KRT17, MED31, NME1, PFN1
